Paper: PMC8771561 (part 2 of 7)
Source: Rummagene, which extracts columns of genes from supplementary tables. Genes are given as human symbols even where the study used another organism, and not in the table's order.

Column: thnov12p1074s3.xlsx-Supplementary_Table_2_2-Supplementary_Table_2_2_All_marker_genes_of_cell_types_shown_in_Fig_2A
Caption: Supplementary table 2  Click here for additional data file
Genes (2291): MBP TUBGCP5 PTP4A3 IGFBP3 ADAP2 OPTN SLFN5 PABIR2 PLEKHG2 ADCY9 PRELP RAB27A SLC38A11 TSC22D1 CAP2 MCAM ZNF469 CENPF NAB1 ARHGAP6 ABCA8 GNB1 SPRY4 PDLIM7 TRPC6 LRR1 TROAP MEST CHAF1A KIF4A LAP3 ANOS1 CENPE APOD CADM3 MRPL22 FAM180A HNRNPL SH3KBP1 SLC25A3 TWIST2 PACSIN2 ADAM33 JAK2 ANTXR2 NTRK3 FAABTP CLIC1 ZMIZ1 RAP2A CXCL14 PCDH7 DKK3 PDPN RPL8 ASPH S100A6 NF1 RACGAP1 LMO7 AHNAK WWP2 AOX1 RPL27A LDAH ATOX1 FBLN1 UBE2C NAV2 MAPRE2 SET DEPDC1B TMEM97 FRZB C9orf40 LDLRAD3 HMCN1 OLFML3 PCOLCE SLC41A2 AQP1 RAB10 EIF4A2 NT5E TRIB2 MMP13 ESM1 PALM SEPTIN9 DLX5 LRRCC1 CDC45 CAV1 ARHGAP1 SNRPD1 ZNF367 MARCKSL1 PRXL2A GINS2 GDF10 COL10A1 TACC3 NEDD4 SHCBP1 GPC3 STEAP1 SYBU SKI CCND1 PRDX4 ELL2 ATP2A2 COL6A2 HNRNPAB PRDM2 RASAL2 HLA-C PLPP5 IER3 SYPL1 LSM3 PLS3 MYC CHEK1 SOD2 GLRX5 NNMT KNL1 ARHGEF12 HMGB3 LGALS3BP GNAI2 PHEX MOCS1 AJAP1 ENSA RTN4 WDR76 EFEMP1 IGSF10 TFPI EXO5 VEGFD NUDCD1 HIF1A TNFAIP3 SNCAIP EMP3 PBK ARHGAP11A SUGCT RPL34 ATP5F1A GAS7 PSME1 TNFRSF19 EPS8 GRK3 PCNA NDC80 B4GALT2 BTF3 GALNT1 LAPTM4A LGR4 DCLK1 LMNB2 B2M ITGA3 PLSCR4 KCNMB1 MGLL SLC1A3 FILIP1L SEPTIN7 CCNF AIF1L PPM1L PTGES FRMD3 HAPLN1 ARPC5 REEP4 SACK1D THBS4 NFIB CCT5 RCN2 ENTPD2 TTK PRTFDC1 COXFA4L2 LRRFIP2 HIRIP3 SMC6 MFSD2A ISYNA1 CRISPLD1 RFWD3 MARCKS RPS18 ARHGEF7 MAF H1-1 PDGFRB LAMP5 ACTB HCFC1R1 CIAO2A KIF18A PEAR1 REEP1 NEURL1B ROCK1 SERPING1 LIMS2 ASPM TOPBP1 ADM LPP CGAS AOC3 OMD COL16A1 MAP3K7CL PSAP MAP1B PPP1R14A KPNA2 PLEKHA4 SPECC1 ABHD3 VASP FHL1 CLMN TSPAN14 TSHZ3 FBXO32 MAPRE1 NGFR TSPAN8 USP13 EHD2 E2F7 GPNMB SMIM3 SREBF1 BARX1 HMGN1 AP2M1 CALCRL SACS CAPNS1 WFDC2 STEAP4 OSR2 CRABP1 RGCC MSRB3 TMEM265 FAM120A PRSS35 RRM1 RP2 SURF4 PTBP3 ADAMTS12 BIN1 ACSL4 RHNO1 RASL11A NIBAN2 XG IRS2 RPL7L1 KPNA6 TCEAL9 TIPE3 SMARCA4 NBL1 HOPX SORBS2 GXYLT2 PRSS23 MCM10 SLC2A4 PTPRJ EEF2 PALLD SPAG5 RTN3 DBI PDGFD CNTN1 AGRN CCDC80 TRIP13 SPHK1 MACF1 FZD4 DNAJB2 PEAK1 MMP19 F2R CLU DACT3 LEPROTL1 MICAL2 ESAM LMAN2 IQGAP1 TPBG CAV2 RPS8 RPL38 TMX3 HACD3 PTX3 PAMR1 SLC6A6 STAU1 PLEC SYNE2 TAPBP DAAM2 DDR2 BRCA2 PRPF40A LAMP1 SPOCK1 MCC PTPRF NACA PDGFA LIN7A CCDC102B CCDC34 FAP ADCYAP1R1 CCNA2 CARHSP1 CDK1 GRID1 SYNGR2 PHLDB2 RPL35A SULF2 MPRIP PLAC9 NEXN PRSS12 DHFR KLHL42 METRNL CD74 PLP1 CD44 SOD3 DCBLD2 PKDCC SERPINI1 NR2F2 PRR11 CD4 OLFM2 CADM1 CSRP1 SERINC5 HSPB7 PGF CSRNP3 PTPA SPARCL1 PCLAF CDKN2C RAB13 RFC2 GMNN HSPB8 ODF2L STAMBP GPX2 TENM2 PGRMC1 NDUFB6 TUBB SLC29A3 PLOD2 SDC1 CCDC92 DUSP1 FGD5 CLEC3B CSNK1E FRMD4A METTL18 CD93 MYO1B KLHL23 C18orf54 BBX AGPAT5 FNDC5 OGN PLXDC1 CYCS SLCO1C1 MZT1 LSP1 RB1 SYNJ2 SYDE1 UQCRB EFHD2 CD99 LIG1 SIRPA ASPN TACC1 SNTB2 STK39 CRIM1 SLC8A1 KLHDC8B H2AX SRPX TMT1A CHCHD10 LPL PLCB4 ADGRD1 OSTM1 RHOBTB3 HLA-E MALT1 LAMA2 PSMA3 PRXL2C KTN1 SPDL1 FKBP4 COXFA4 FAT1 MATN3 COA6 NASP EIF3K TMEM50A KANK2 NRP1 ESCO2 MFGE8 SNX31 SMAP2 SEMA5B GAS6 SLC2A3 BICD2 PTN ITGB3BP PIP5K1B CPD NME1 RTL8C USP14 TOP2A SNAPC1 ARL4C DNAJB11 RBP5 PHTF2 IL16 SERPINH1 BST1 LSM8 TM2D2 CEP97 KIF15 ITPR1 CAPN6 TK1 TMEM51 CENPL DSEL DPT ADISSP RPL32 MCM2 PDK4 PLXNA2 ACO2 ATP8B3 TNS3 PTMS NOTCH2 CCDC18 NUSAP1 MFAP4 CXCL3 TP53INP2 NXPH3 PEG10 CFD CCDC14 RPS24 MOB1A MDK MME ARLN RMI2 TMEM45A PAWR CIP2A SAE1 MMP2 FZD2 BDKRB2 CBFB RNF26 RBMX GNAI1 B3GNT2 FAM111B CALM2 LRRN4CL ALPL ADAMTS3 PRC1 CCT2 MYL12A BCAM COPS6 NELL2 SSRP1 TTLL7 MMD CNN3 GUCY1B1 STON2 FDFT1 ASAP1 FKBP9 CDCA4 ISG15 NTN4 FDX2 PGM2L1 COPZ2 DNMT1 ABI3BP ATF3 POLH KDELR3 MASTL RASSF3 FKBP14 SVIL KIF23 DAND5 CCT3 FYTTD1 BMP2 MMP11 DYNC1I2 RPL5 LAMP2 CBFA2T3 MMP14 EIF4G2 CILP ATP5PF IL13RA1 LIMS1 WTAP COX7A2 SULF1 KCNK6 CHRDL1 CHPF RAD51 SLC44A1 DGKH PHC2 GINS1 TMEM181 LRRC17 MOXD1 CHD1L TNFSF10 SKA1 LSM2 SLC22A3 GASK1A ACP5 HSPA8 PPIL1 NRP2 CARD8 DLGAP5 EYA1 KAZN CXCL5 SAMHD1 MYBL1 ACKR3 SSPN RARG H2AZ2 DGKZ DTYMK TMSB15A NKD1 PDGFRA PRPSAP1 SMC1A ENDOD1 LIMA1 C1S CDC42BPA CTNND1 KCNB1 B4GALNT1 NONO ATP1A1 ARHGDIB JPT2 PLAGL1 RPS3 NAP1L1 EIF3H DSP FOXC2 ZFP36 HDAC1 COL14A1 LRRC40 RACK1 MAP4 RPS11 MYL9 FLNA SKA3 CEP295 CXCL6 BMP4 TMEM98 MYADM CLIC4 TMEM204 FMOD MCU ENTPD3 MAP3K5 ADCY5 BCHE NUCKS1 CAB39L POLE2 SSC5D LMNA TBX3 SMC2 CDCA3 TIMP4 SMOC2 PCGF5 PI15 FOSL2 COL4A5 CDC6 PLN SYNPO SEM1 MCM7 GPX7 UBE2T NPNT CMC2 KIF20B LMO4 EBF2 ACTR2 PDE1A TRMU DPYSL2 DPYSL3 SCLT1 TUBG1 RBBP7 IARS2 IL17RD GGH FKBP10 NAMPT FSCN1 MYL12B ARRDC3 AFAP1L2 GJA4 CHMP3 ENPEP NRGN DCLK3 FST NOP10 KYNU ID3 PFKFB3 PLCE1 TRAPPC1 LDB3 C3orf70 SERPINE2 IL6 AZIN2 GJA1 G0S2 ROCK2 COL12A1 MIS12 GREM2 UQCRC1 IGF2 STMN1 NUF2 CLMP DCAF7 ABTB1 PRKAR1A RPS20 QSOX1 RTKN2 AJUBA SAMD5 CTSC PKM CCL2 PDE1B EBF3 EMP1 A4GALT LBP CHD4 NR2F1 PDCD10 HLA-A WARS1 PTGS2 TRNP1 SNTA1 FBLN2 FCMR TTL TUBB6 IFITM3 RERGL VSTM4 SEC11C ADAMTS18 DCTN1 FUT8 KIFAP3 ZWILCH UACA PHTF1 RERG LTBP3 MXRA5 ADCY3 UBE2D2 SCARA3 DEPDC1 APOBEC3C GALNT16 TRAK1 ACTR3 ROBO2 TRIM8 CDH6 A2M RPL26 DAZAP2 CS RAC1 ACAP2 PTGIS ADD3 ATP5PB TPM4 GAS2L3 EIF1AD HIGD1B PAG1 BUB1B XRN2 ANAPC11 MTCL2 CBX7 FADS3 HMMR RBBP8 LAMC1 AURKB PXDN EIF5B CRYL1 SFRP2 TES IFITM1 CDC27 MIB1 FRMD6 SCD5 CBL RAB31 SLC39A2 RPS2 NET1 PLPPR4 DPAGT1 RRAD NAV3 AKAP12 COX8A CENPN FOXS1 PSMG2 PTGES3 TMED3 ANP32E ADH1B C3orf80 CRTC3 RILPL2 PFDN5 CCDC146 NDUFAF4 CXCL13 ITIH5 BASP1 CIT GTPBP2 ADGRF5 ANKRD50 SMG7 IRAK3 ITM2B PURB ATP2B4 MGME1 CELF1 PSIP1 LAMB2 NEDD1 SRF FIBIN IQGAP3 PGM3 RBPMS CYTH3 KIF14 FKBP1A PAPLN DIPK2A PPL NDC1 P3H2 GUCY1A2 XRCC5 ACAN ACTA2 CENPU RASD2 PRRC1 RAMP3 TDO2 CLDN11 CDK2 POMP PTGFR RPS19 GLIS2 NDUFB3 BICC1 IRX5 HSP90AB1 BAHCC1 XPO1 TNFAIP6 RAD51AP1 FANCD2 NR4A2 SRSF3 MLLT6 SDK2 ENPP2 PCDH1 MYOM1 TGFBR2 PUF60 FOSB ELOC DAG1 TRABD2A OSBPL1A ELN NDUFS5 C11orf96 FGF18 GAS2 PAPSS2 NBN ACTN4 MACROH2A2 ATP5F1E RPS7 ECHDC3 FNDC1 LUM RAPGEF2 CACNA1H PDGFC POC1B ARHGAP42 SEPTIN4 UFD1 ID4 DSE KCNJ8 PRKACA MRPL37 PAPPA TYMS MRE11 IL2RB CEP55 SEMA6D TENT4B PYGM ANXA1 CBX3 ITGA4 CRIP2 IFNGR2 ATAD5 AP2S1 UBA6 HACD1 DBF4 FLNB CEP192 MPC2 KIAA0040 CYSTM1 TCF19 CAMK2N1 PPP1R12C TPX2 PPA1 AP3B1 NREP RND3 BOLA3 MSX1 NDUFB5 MARK1 GPC4 NDE1 FMO3 TNFSF13B PPIA LSM5 ANXA6 COL5A3 NCAM1 NRIP2 EXOSC8 ZEB2 NCAPG RAP1A BMPR2 TFDP1 KIF18B ZNF618 PANX2 RGS5 GAS1 CD151 WDFY1 TNN ARL6IP1 ISM1 MYLK SAT2 POLE4 TJP1 NEGR1 IGFBP2 CTXN1 RAP1B PARM1 CSRP2 TCIM TMEM74B CP C1R PALD1 HEY2 UGCG LIN9 DOCK8 CERCAM KCNS3 H3-3B STRAP FAM111A GGTA1 NDUFS6 WASHC4 PSMB7 SPATA13 MAP3K20 MAP4K4 PBX1 PALMD MFAP2 CAVIN1 FAF1 ZFHX4 COL6A3 CAP1 LAMA3 NPTX2 ALYREF LBH C1orf54 CHMP4C CYFIP2 CALM1 RETREG3 SPRED1 PLK4 GYS1 EI24 INCENP H4C3 NUP93 KCTD20 AMPH HSDL2 ACOT7 NIBAN1 AEBP1 TOB1 STOM PLK2 SIAE ADRA2A IRF2 TF IGFBP4 FANCG REEP3 CEBPB BIRC5 LIN54 CEP135 SLC15A4 KLF9 CNNM2 MAN1A1 FAM107A CENPW BTG3 RSU1 MAFF BAMBI ABLIM1 ADAMTS2 MTMR2 COL3A1 PSRC1 FMO1 RIPOR3 CST3 C4orf46 PSMD6 KLF10 RAN MYL6 RBL1 IL11RA ZNF703 TMEM184B IL24 RAMP1 DIAPH3 EZH2 REEP5 TRPC4 COL26A1 NCOR1 PDE3A KBTBD2 CYGB LGI4 ALDOA SLC25A5 EBF1 PRMT1 NOVA1 ACTG1 DDX21 RPS13 RERE LGALSL KIF26B COMT LINGO1 IGF1 ZNF704 GPX8 PGP ANKRD35 STAT2 HTRA1 SAPCD2 TTC1 SAA2 MAPKAPK2 GLI3 LMCD1 FBXO43 LTBP2 FGF10 CNTLN CYP1B1 SNU13 COL1A1 CAPZA1 FN1 TRIP10 SEPHS1 SPC25 BRD8 GALNT10 SLC1A1 KHDRBS1 TXNDC17 BUB1 HNRNPA3 VEGFA LAMB3 CTDSPL ZNF433 SPON1 NDUFA6 HERPUD2 SVIP NDNF LSAMP USP1 SEMA5A CCNB2 EGR2 LEPR EZR CMPK1 IFI27L2 MFAP5 ELOVL2 POLA1 DLC1 DOCK11 SYT11 KCTD9 TSPAN7 ITGA8 ALDH3A1 CLSPN IFI27 COL4A2 S1PR3 CYSLTR2 OSMR LAPTM4B IFT25 YWHAB MGAT3 MEDAG SCN4B NID2 ZNF503 MND1 RAD21 ATP1B2 CLIC3 SMC4 MAP7D3 GRIP2 CENPQ COMMD2 CREG2 GAPDH SMARCC1 GJC1 SGCD THBD CRISPLD2 JAK1 CORIN CDH11 WFDC1 WASF2 ECM2 GSTM5 NCAPG2 COL18A1 RPL12 HSPA5 GOLM1 SPTBN1 RAB32 TCAF2 CD36 NCK2 PLP2 FAM241A NUDT4 DSTN MGST1 ADPRS FBLIM1 CENPA CDC25A RUNX2 OSBPL8 AKAP1 TXN ITPK1 COX5B HJURP FOSL1 UFM1 RUNX1 NTF3 ADCY6 MCM3 S100A4 LRRC15 LZTS1 VDAC2 CENPK SLC44A2 TSPAN2 NUP205 EXT2 IBSP ITGA1 SLITRK5 CCNB1 COL7A1 RANBP1 TKT DAB2IP TANC2 STMP1 POLR2L IFI16 KLF6 ACTG2 HIC1 EFHD1 TFRC NRCAM MEGF10 PJA2 APOLD1 CXCL12 SGO2 COX6B1 PIEZO2 AHCYL1 CDKN1A NRM EPB41L1 WNT10A CPXM2 STIL SLC38A1 HRC PIMREG GSN RSPO3 SLC7A8 HEYL EID1 DOCK10 MCM8 KLF4 CDCA5 KDM5A DUSP5 INF2 PDIA3 NTRK2 MAK16 PLEKHA2 PDGFB NSG1 EPHA2 VCL ARHGAP11B PDZRN4 NEMP1 EIF5A SLPI ANP32B COL11A1 DCK NDUFB2 MN1 SCIN FANCI APCDD1 SLC25A4 BMAL2 ABCC9 CSGALNACT2 RNF152 FZD7 KIF22 HSP90AA1 MELK NDUFA1 LEF1 PDE4B ARHGAP10 GATA2 HECTD3 ENAH SOX13 SNRK NEIL3 ANAPC16 TMEM43 KLHL25 CCN5 TPD52L1 JAG1 ECE1 MRTFB FBN1 REM1 RUVBL2 MID1 SH3PXD2B SLC27A5 GSTO2 TUBB4B NLGN2 PPDPF LTBP4 TRPS1 SH3BGRL PDE5A TMEM119 HGF GPM6B TIMM10 SPTAN1 KIF2C CREB5 CNTFR FRK EPHA4 KCNK17 COL5A1 CDC25B PABPC4 TMEM38B TRIM59 RASA3 H2AZ1 HTRA3 C5orf24 SPRY2 TIMP3 ADAM20 RPS16 ARHGEF9 AXL KLF2 RPL4 NUP62 MYH10 ANGPTL1 DUT SKA2 EPHA7 SH2B3 CFH SNX18 RHOG SGCA ICMT PURA KIF20A COQ2 MTHFD2 PSMD1 FGFR3 FHL5 COX6C TMEM108 CDKL5 WEE1 MXRA7 SEPTIN10 APLNR TPST1 RHOA RCSD1 CCDC3 S1PR1 COX4I2 SNCG GNPNAT1 NAA50 NECTIN1 LAYN SH2D3C ANK3 CRABP2 TXNDC12 MAGI3 FGF7 SLC39A1 COL4A1 IL17D RAB23 CPE MXRA8 GTF2H3 USP53 BAX SLIT2 DYNC1I1 SYNPO2 DUSP2 ABCA10 RCAN2 CSE1L DYNLT1 AHR NPDC1 CENPB COX4I1 RHOB SLC7A2 BUB3 UBALD2 KCNAB1 RPP30 ANXA3 FGFR2 CDKN2A IFIT3 SAT1 UTRN CAVIN3 PTGDS PPP1R15A ARL6IP6 MSANTD3 STARD13 COBLL1 FOXF2 ORC6 ITPRIPL2 CEBPD TSPAN15 YWHAH JPT1 KIF5B SLIT3 TNC ARHGAP29 MGST3 ENPP1 UBP1 SERPINE1 EDNRA NACC2 KCNA5 MYO1C IL33 MGP NT5DC2 DOCK1 ZEB1 MIS18A NFASC KIRREL1 SELENOW SLC25A6 DARS1 MFSD6 MPHOSPH9 SEC14L1 CREB3L1 C1QTNF6 GTSE1 NUTF2 DPH3 IER2 GLT8D2 COL8A1 ETS1 EYA2 SEMA4B RRM2 TAGLN C12orf75 GEM COL5A2 RNF113A PGM5 RFC3 CTHRC1 TRHDE THBS2 POSTN PKIG PPA2 RPL31 TLN1 CNIH2 CEP78 SLC75A1 CCN6 JAM2 ARHGAP30 SLC7A5 AKAP13 PABPC1 CAMK2G BMP5 CTDSPL2 NFIX PDGFRL F2RL2 CPED1 LRRC32 BCL2L12 ATP1A2 DUSP8 CILP2 PCSK5 EGR3 MAD2L1 ECM1 PPP1R12B LSM4 OSR1 CAB39 LARP7 LYPD3 MOB3B BCL2L1 PDLIM1 RPL39L COX5A SLITRK6 CENPH NCAPD3 ROBO1 UHRF1 TMEM59L VCAM1 RBM24 ITGA11 PODN LMAN1 DMD RPL7A GATAD2A SIX2 HSPB1 TCAIM PTGIR NPTN CTSO CTDSP2 MSN SRPX2 OR51E1 CTSF SOCS2 COL27A1 RPL14 NCAPD2 BHLHE41 CXCL8 HSPA2 ITGB5 TMTC3 PTGER3 TMEM273 SCARA5 CDKN1C SNRPD2 VIPR1 WDR1 MAP2 NDUFB9 GFRA1 UBA2 TGFBR3 FAM20A SORBS3 NDFIP2 HLA-F PSMA7 WNT2 CD81 HNRNPA1L3 G2E3 PPP2R5A ZNHIT1 TPM1 KDELR2 TNFRSF12A SDC2 TMEM47 P3H1 TMEM106C POLQ NRARP GGT5 CTSB EPHX1 CHURC1 OLFML2A HLA-B ADAMTSL1 SLC20A1 TENM3 RPL29 CNTNAP1 HEG1 DIO2 CDC7 BCAR1 TBX2 CD82 MICAL1 NUCLEOLIN DCN CDC20 SLC9A9 RPL11 MACROH2A1 TTC3 RETREG1 RPS27A MAP2K1 NMNAT2 HPRT1 ADAMTS5 TUBA1C PARPBP GMFG PLD3 PGAM1 LAMA4 AVPR1A PDLIM5 CST2 GPX3 PRSS22 C1QTNF1 STARD4 KALRN SORT1 PHF19 LGR5 PAM LMOD1 CKAP4 LDHB CKS2 GLUL FGF1 TGFB3 CPXM1 KREMEN1 CTSK NCAM2 SLC39A8 CASQ2 ADAM12 MYH9 CTSL MAGED1 SLC12A2 FBXO5 MOSPD2 SH3D19 CSPG4 PA2G4 PTPRE TMEM263 CHSY1 MMS22L PIGX EGR1 FBLN5 PAQR3 SNED1 CCN2 RPS4X SPRY1 BTBD3 RPL15 C3 HLF RHEB LIMCH1 PID1 ANGPTL2 SELENOF GNAS KIAA1217 LRP1 CRYBG2 MAD2L2 SKP2 UBE2A LRRC4B LDLRAD4 FGFR1 PPP2R3C TMEM245 PROCR YBX1 HNMT FAM13C APOE IL7R TRIL FBXO45 FBN2 OLFM1 ALDH1A3 ARL6IP5 RCC1 KCNE4 ADAMTS4 MKX CTSH NPR3 PHACTR2 SPON2 BTG2 RPS25 CALD1 HIPK2 MDH1 CENPO HSD17B11 SERPINB6 KIF2A CKAP2 LDHA RPS6 ALDH1A1 SYNM PRIM1 PIK3R1 HDGF MTNAP1 LGALS3 RPA3 MASP2 THBS1 EGFLAM FZD8 ITGB1 CYBRD1 BMP8B RFTN1 CELF3 EGFL6 TBC1D1 PLXND1 CDK2AP2 MEF2C NUP85 ARHGAP26 RGS16 DYRK2 PPP1R12A CERKL SNRPB CDC42EP3 HIP1 SPATS2L MGAT5 TPM2 ASF1B CHST2 SP5 ZNF641 GEMIN6 PROS1 TEX30 GALNT5 F3 TIMELESS VSIR DMPK GREM1 VCAN NARS1 RBPMS2 ATP5MC2 CETN3 VAMP3 SH3RF1 FAT4 SDC3 NELFCD RPL37A ARHGAP44 CTSS EPAS1 SNRPG TNFRSF21 MYOCD HINT1 IRAG1 CPM GNB4 CCBE1 ZFTA PLPP3 TMEM131L S100A10 GUCY1A1 SEPTIN8 BNIP3 TIMP1 BRCA1 CDH13 ARPC2 HAUS1 ARID5A P3H4 TCF4 PPP1R18 GAP43 TRIM44 FILIP1 CYB5B HMGB2 LOXL1 AIM2 CLOCK CKB CFL1 FKBP11 CCT6A VGLL3 FAM20C KNTC1 ADGRG3 MNS1 DIRAS3 PTK2 PTK7 ADGRL2 JUN RPLP1 ALG2 GADD45B ADAM19 FOXC1 UQCRHL HSPD1 WNT5A SIDT2 AMIGO2 MMP3 MDFI CKAP2L PPIC SEPTIN11 CPQ ARPC1A ARID5B GALNT18 SLC38A2 KNSTRN ITPR2 INPP4B NR3C1 CCP110 HOOK3 EPN2 CST4 GSTO1 SNAI2 CLTA INKA2 HELLS CHN1 BGN FJX1 SLIRP VAT1 NUDT15 CYB5R3 MDFIC GADD45A TAP2 TSPAN12 TINAGL1 IGFBP6 CH25H GRK5 YWHAE ENO1 SNX6 ANKRD29 RASGRP2 TIMP2 ST3GAL2 BPGM LOXL2 MAFB OLFML1 SLCO3A1 GLDN TMEM223 HSPE1 PARD6G ZWINT YWHAZ NTM LPAR2 INHBA PRNP PDLIM3 CD59 SFRP1 PTTG1 MCM4 LURAP1L COL15A1 CSGALNACT1 GPC1 GPI RCN3 MCUB RSRC1 GEN1 THY1 FSTL1 ZFP36L1 PLAAT4 RPS14 C1QTNF7 ISLR SGCB COL6A1 CD34 RIN2 DNM1 SIMC1 IRX3 FAU UNC5B COL1A2 PRRG3 BHLHE40 RFC4 NOTCH3 VIT PTPRA BST2 HNRNPA2B1 PFN1 P4HA2 LYST PTMA ITGA7 TMEM258 TNIP1 NID1 EDIL3 CKAP5 NELL1 KREMEN2 DTNA ADA PSMB6 RPS21 POC1A GLIS3 WIPF1 DSN1 IGFBP7 CDH22 MTHFD1 TENT5A PLEKHA5 CKS1B TPGS2 NEK2 RRBP1 SERINC3 ARHGAP17 IKBIP SRSF10 NCOA7 SUV39H1 DONSON KIF11 SPARC ARHGAP15 TXNIP PHLDA2 FERMT2 RGS3 HSPA12B NFKBIA LRRFIP1 PLXDC2 PTEN ADAMTS1 CNOT12 SGCG HAS2 CHI3L2 DSG2 RARRES1 SNRPF TMPO DLGAP4 CTNNA1 CDK5RAP2 NIPAL3 EXOSC9 PIM2 ARF4 FZD10 PLAT RORB IFITM2 CYP4X1 CDKN2D EPHA3 APEX1 COMP GPRC5C APBB1IP TMED5 TPT1 RPL27 PRDM1 KIAA1671 MRGBP NFKBIZ CCDC77 P4HA3 ACTN1 CXCL2 YWHAQ HES1 BIRC3 MAN2A2 ARHGEF17 E2F8 HMGN2 EML2 DAP NDRG2 SMC3 PTPN9 ATP2B1 B4GALT1 CDKN3 CHL1 IGFBP5 NIN GPR4 NCKAP5 OSTC PTPN12 SPEG LTBP1 CDCA8 PTER FZD1 TPPP3 OLFML2B PHLDA1 TGFB1I1 RHOQ HNRNPK TAGLN2 DHRS3 PAX9 LHFPL2 TNXB SCN3A MRPL27 SFRP4 TTYH3 RYR2 NKD2 SPC24 NFIC NDUFB8 SGO1 CDK18 ABCC4 ATAD2 ARMH4 DEK ANXA4 CST1 OAF EMP2 LRRC8C KIF1C ECT2 MKI67 PMAIP1 CACNA2D3 PI16 SEMA3C MRPL34 FCGRT AKAP7 HMGB1 LAMA5 CDCA2 KCNQ3 FEN1 ADAR MSX2 MEOX2 IPO7 ZFHX3 COL8A2 CNN1 PPHLN1 KIFC1 SUSD5 LAMB1 DTL PDE8B CALHM5 LRRC10B CDS2 MDGA1 MEF2D PLEKHG3 MT2A ABHD2 SUSD2 GASK1B AURKA ANLN CMIP ATP5MF RPS5 CD55 CSDE1 PSMB2 BAZ1A SORBS1 TFAP2C PSMC3 VBP1 INAFM2 STEAP2 HECA PRIM2 WIPI2 RABGAP1 SYTL2 PERP C2 ADD1 PMEPA1 SLC5A3 TGFBI PICALM PRPH2 H2AJ ATP5F1B DDX5 HYLS1 ARHGAP18 CCDC88A LYNX1 S100A11 RECK NNT PLAU CALU CACYBP LMNB1 RALBP1 CPAP VIPAS39 FZD3 RPL23 FLRT2 HNRNPUL2 ANGPT2 NSD2 DTX4 THSD4 FOXQ1 LBR ABCA6 ENTPD1 CSK KLHL5 OAZ2 WDHD1 PLK1 EPHB6 TLNRD1 PNRC2 ANO1 DIAPH2 RBM3 TMSB4X NRBF2 FGF2 MYH11 CLEC11A IL32 NUP107 PLD2 MIS18BP1 KIAA0930 SVEP1 LOX KATNA1 TMEM150C ZNF714 TPI1 SLC39A6 RRAS ADAM9 NCOA1 FOS PSMF1 AGAP1 KITLG NCAPH PSD3 EIF3E ST3GAL5 FLT1 TMEM176B PPP1CC LHFPL6 NFIA MAP7 ASAH1 DYNLL1 DUSP6 MRPL47 RPL10A CBX6 EML1 SGK2 FAM162B TNS1 RAI14 TNFAIP1 FRY CCN4 ESPL1

Column: thnov12p1074s3.xlsx-Supplementary_Table_2_3-Supplementary_Table_2_3_All_marker_genes_of_cell_types_shown_in_Fig_2B
Caption: Supplementary table 2  Click here for additional data file
Genes (1077): DDX5 FAXDC2 DIAPH2 ATP2B4 HSP90AB1 GUCY1B1 ACAN FUS COL10A1 PERP MDK PTPRG MGP COL7A1 ISLR TMEM158 TSHZ2 TMEFF2 ENC1 HAPLN1 PAX9 ITM2A ABCA6 A2M VCAN RPS17 TGFB2 MMP14 NR2F1 SYDE1 TNXB CD248 IBSP CMTM6 SFRP2 GAS6 RPS29 C3 RSPO3 LAMP1 DSG2 LYPD3 PID1 CTHRC1 GLUL ITGA10 MICAL2 C12orf75 KIFAP3 ALDH1A3 PRR16 ADD1 CD46 PROS1 PAPLN HIC1 RBPMS PABPC1 WNT10A COL9A2 CPXM1 XRN2 GAS7 LMO7 LRRC15 CA12 TCF7L2 IL6 DIO2 BAZ1A LRRN4CL LAMB1 BMP8B MASP1 CHL1 CKB RPL32 APOE DUSP6 CAB39L SLFN5 PBX1 ID4 LPAR1 MMP11 S1PR3 ADAM9 MXRA7 SDC1 CPED1 HSD11B1 TSPAN8 ROBO2 ADAMTS12 OLFML2B LMNA DDAH2 RPL13A SLCO3A1 CCDC146 CAST DYRK2 TSPAN5 EBF1 ARPC5 LTAP1 TMEM59L RAB27A COL18A1 NBL1 PLAU ITM2B EMP3 NUCB1 TMEM50A PAPPA LTBP4 USP53 PRKG1 MAF GNB2 CCN5 ASPN MAP7 SEMA5A FOXQ1 IGFBP5 PI15 HSPA12B CCL19 FAM20A GJA1 OSMR IKBIP CYP26B1 TMEM119 ATP5MC3 CCDC80 IGFBP2 PTK7 MMD LGR4 SREBF1 HES1 LRBA POSTN RAB12 ZC3H12A DOCK11 LPL BGN FGFR1 ANK2 ZNF503 PALMD GPX1 EIF5B P2RY1 GPC1 FSCN1 FSTL1 PLAGL1 ANXA1 ABCA10 ALDH2 CILP2 HSPA8 GLIS3 SFRP1 PTGFR PPP1CC SPON1 LBP MID1 SLIT3 CDH11 ACTB KLF9 CPQ PLPP3 PRICKLE1 CD81 JAG1 C14orf132 CD34 RAB7A LTBP2 ZNF704 ARRDC3 LTBP1 OR2I1 RTN4 OSR2 SMCO4 FHL1 SPATS2L HUNK NEGR1 SLC9A9 LOXL2 ENTPD1 NAA50 CHRDL1 DBN1 GSN CTSB OLFML1 LYST HSPA5 SUSD2 MYADM SH3PXD2A XRCC5 IGFBP7 JUN MATN2 MYH10 GPX7 VSTM4 EGR1 LAMP5 IRF2BPL MYH9 LAMA4 NRCAM TNFAIP3 LAP3 THBS2 COL8A1 DDX21 ARL6IP5 RPL35A BAMBI IFI16 LUM ALG2 TCIM IGFBP6 PAM TMEM123 TNS1 GASK1B PCOLCE2 ADCYAP1R1 LVRN GALNT16 MMP13 C1R SPTAN1 FGL2 F3 SP7 NFIL3 NEDD4 ANO1 PHC2 ADD3 CNTN3 MGST1 ANTXR1 KLF10 MAMDC2 BMP2 ELOVL5 SUSD6 NRP2 MAPKAPK2 CD36 NELL1 MAB21L2 WFDC1 SLC29A1 FDCSP CYB5R3 HAS2 FAIM2 CCBE1 CD82 UQCRHL RGS16 FLNC CCN2 APOL4 IGF2 SAT1 PLK2 CTSF NDNF LDLR F2R LDHB EPHB6 ZFP36 MME CYGB LAPTM4A S100A10 SYBU IL1R1 ZBTB16 SP5 C1QTNF7 TMOD3 CALCRL PDGFC RTL8C FBLIM1 NDUFA1 FGF10 XG TRIB1 ATP5F1E LAMC1 TFRC TBX3 ARHGEF12 FBLN1 INHBA A4GALT BPGM PTGS2 PEAR1 HLA-B SPON2 LRRC17 ADH1B DIXDC1 TTC3 MAP4K4 ID2 FMOD WDR27 HDGF CXCL14 AZIN1 STOM OAF PDLIM5 C11orf96 PIEZO2 VDAC1 ARHGAP20 YBX1 IFNGR1 OSBPL8 SVIL MFAP4 NRP1 COL6A3 SFRP4 S1PR1 COL4A2 WIF1 PANX1 CBLN4 IL32 RPL31 SLC38A2 NCOA1 SMIM3 PDGFRA GULP1 ADAMTSL1 CILP CHI3L2 TNFAIP6 IRAK3 TNN HIF1A CTSS TXN SLC25A6 BHLHE41 ADAMTSL3 HTRA3 TIMP3 FRMD6 BCHE PFKFB3 ZFP91 PTPRD SMAD2 VAPA PSAP BRK1 GADD45A PTEN ARL4C CP HLF PRG4 SLC25A3 PXDN RPS9 UGCG TNC TGFBR3 OMD CDON CSF1 COX6C ENPEP COL26A1 CAV1 MIB1 SGCG TSPO SPTBN1 PRELP COLGALT2 NTN1 COL27A1 TENM3 HSPB1 AHCYL1 PAG1 FAT3 GEM CAPNS1 COL6A6 EPHA4 FKBP9 FLRT2 AHNAK SLITRK5 GSTM5 IL16 TMTC2 MSX2 RHOA CNTFR SLC2A3 NDRG4 CST1 COL4A1 PTGER3 DOCK1 TSPAN9 LAMB3 LGR5 IFITM3 PLXDC1 BMP4 ALCAM TACC1 CAB39 LGALS3 MAN1A1 LAMA2 OLFML2A SSPN KMT2A NDUFB3 DNM1 NAP1L1 BARX1 HEY2 AKR1C1 CELF2 ACTG1 CD99 HSP90AA1 SOD2 SOCS3 CRABP2 TANC2 ACTA2 SGCB ADM DEPP1 SMARCC1 TNFRSF12A PNRC1 HLA-F SPARCL1 PRKAR1A UBA52 COL5A1 ZNF469 FAM20C RARRES1 TSPAN7 FAM180A PSD3 CRABP1 CPE COL11A1 HEG1 PTGS1 IER2 ISM1 SEMA3D FIBIN FGFR3 STK17B CLU PAWR MANSC1 PIM1 TENT5A S100A6 FOSB PRDM1 BTF3 ZFP36L1 CXCL13 ELN CLDN11 ABLIM1 DHRS3 ANXA2 IL33 NPDC1 ATP5PD RAMP2 CEBPD SMOC2 ATP2A2 PALM PLAC9 PCSK5 TENM2 MXRA5 PRSS12 PCOLCE EDNRA PCDH18 SYT12 NGFR VAT1 BICC1 DNAJC15 LMAN1 NAMPT AFF3 IL15RA AKAP12 IRAG1 ACO1 STEAP2 HDLBP DPT FAM107A FXYD6 DAAM1 PSMA3 MEDAG HSPD1 IER3 DIPK2A LDHA COL15A1 C5orf24 LRP1 TMEM150C NME1 GNAI1 IRF1 PWP1 DBI SLC19A3 CLSTN2 GALNT10 EFEMP1 FOXC2 C1QTNF6 RCAN2 LHFPL2 KLF6 LIMA1 MKNK2 BDKRB2 HNRNPA2B1 SERPING1 NDRG1 DCN TMEM45A WNT5A VCAM1 KLHL5 TNFAIP2 IL24 CH25H WTAP CALD1 ADAM12 CPXM2 NIBAN1 GREM2 SP9 RNF112 BCL2 CD55 CAPN6 APLP2 ANGPTL1 EXT1 ABI3BP BIRC3 FGD5 SPP1 TAGLN2 KLHL13 ITGA11 SEPTIN11 ANKRD29 NFIB TGFBI GSTO1 COMP CADM1 NIPAL2 PTMS GDF10 TDO2 GUCY1A1 HLA-E CCAR1 PDGFRL PKDCC RPS14 NAV3 PHLDA1 CBLN2 ELOVL2 RECK RPL10 HNMT CRISPLD1 PMAIP1 MBP PLOD2 FZD4 CYCS CBX7 SOX15 CMPK1 PKM RPS5 CXCL5 COL1A2 RHOQ PTX3 ANOS1 STARD13 MMP16 SIX2 F2RL2 HSPA1A FOSL2 COL3A1 BIN1 PRKAR2B CHURC1 PLSCR4 DPYSL3 ENO1 FMO1 SH3GLB2 FGF2 MAFF TMEM132C LIMCH1 TRIOBP CEBPB BHLHE40 CHST11 AIF1L SPARC AEBP1 VGLL3 FOS PCYOX1 DMD CDH13 ANGPTL5 RTN3 PLP1 DLX6 HMCN1 THBS4 RPS16 ST3GAL5 FN1 PDLIM3 RPS27L MKX ITIH5 NXPH3 NFIC CHSY1 SGK1 WWTR1 COBLL1 ZFP36L2 PAPSS2 SPRY1 TCF4 MYO1B CXCL1 PFDN5 LDLRAD4 SULF1 SSR3 ESM1 RIPOR3 IL17D HSPB8 TFPI CYBRD1 AHR RNH1 GAS1 NFIX TWIST2 MDFIC FMO3 PDGFRB LMCD1 GFRA1 NTRK2 RPL8 PLS3 RPL29 PMEPA1 COPZ2 PDGFD TRHDE GPX3 PALLD FZD1 ENPP2 SEMA7A FZD5 SKI ITGA1 STEAP1 SLC12A2 AQP1 CLEC3B IGSF10 ECM1 PEG10 CLIC2 ATF3 TSPAN11 ADAMTS5 CALM1 EPHA7 SLAIN2 RUNX1 CREB3L1 TAFA5 PITX1 ADAMTS1 ADAMTS9 VAMP2 SNRPG MYL12B SLC38A1 PCDH7 FZD8 TRPS1 CRIP2 KIAA0930 OLFM2 PLA2G2A GMFG BMP3 BST1 SRPX2 PIK3R1 SCARA5 CD59 COL12A1 EGFL6 VSIR ACAP2 SGIP1 DIPK1C TWIST1 EPSTI1 CTSC GPM6B EML1 ENAH MFAP5 NDUFAB1 ENTPD3 SELENOW CD151 ODF2L LHFPL6 ABCC9 NFKBIZ WEE1 PI16 TIMP2 MAGI3 CFD CSGALNACT1 CHST15 PLD3 MCL1 PABPC4 CNBP RGCC NSG1 NDUFS5 WIPF1 DUSP1 CHST2 TXNIP TF SAA1 ADAMTS18 GALNT1 IL17RD ACSL4 DCLK1 RAB13 SERPINE2 ZNF423 PPA1 TPPP3 CREB5 OLFM1 NEMF KLF4 MN1 ABCA8 S100A11 SLC39A14 EDNRB ADAM33 NFIA TSPAN2 ANXA11 COL5A3 NOVA1 COQ10B RNF145 CDK14 HTRA1 TMEM255A CAVIN1 CCND2 TMSB4X KREMEN1 C1S SLC6A6 RRBP1 TNFRSF11B ADAR MT2A CST3 APOD CD44 RPL34 TNFRSF21 ANXA4 CCN4 CXCL2 TAPBP PRSS35 AKR1B1 TMEM181 LMO4 LTBP3 LEPR MOXD1 PPL CBX3 TAP2 P4HA3 POMP THBS1 NCAM1 PTGDS THSD4 CXCL12 SCARA3 PEBP1 NREP OSR1 SMIM14 NR2F2 LIFR UQCRB MYL9 FST SLPI TNFSF10 MYCBP2 FBLN2 ACKR3 GALNT5 DDR2 SERPINE1 PTPRE PMP22 RAI14 ACTR2 FUCA1 COLEC12 ZFHX4 HSPA1B PTGIS WSB1 SNTB1 COL1A1 TMEM184B PARP14 LAYN NID1 DKK2 CXCL6 CHN1 DLL1 CCL2 ELK3 SLIT2 RNF152 NFKBIA CXCL3 RACK1 SPRY4 CYP7B1 RPL5 CCDC71L RASSF2 MYLK H3-3B TMEM100 GREM1 COL8A2 SSC5D TRIL EDIL3 ZEB1 RND3 RAB31 HLA-A ETS1 PSMD14 ITPRIPL2 TRIP10 MAFB VIT FBN1 FCMR CD40 SLC39A6 CYLD B2M NPTN FZD7 KIAA1217 SOD3 CADM3 IGFBP4 SUB1 BST2 COL6A1 CST4 SAMHD1 CDC42EP3 UNC5B RDH11 COL5A2 TGFB3 GGT5 GPC3 COL14A1 MEGF10 DYNC1LI1 CNTN1 CYP1B1 ACSL1 IRF2BP2 PDPN RPL10A STAT3 CERCAM VEGFD PTMA SYNE1 EEF1A1 EMP1 SERINC5 ADAM10 CLIC5 EPHX1 HSP90B1 LSP1 GAP43 HLA-C SELENOF DNAJB1 RPS12 RPL11 NTN4 IFITM1 RPS3 TOMM7 SLC39A8 RHOBTB3 IFITM2 TPI1 SLC25A5 EIF1 P4HA2 ITGB5 IGF1 IL11RA CDK6 NT5E SUPT3H LRRK2 EPAS1 TFAP2C PHEX LYNX1 ALDH1A1 STRAP RPL28 MCUB C1RL PTN PREX2 KYNU IL7R FGF18 PODN DPYSL2 WNT2 SDC2 LITAF TPT1 PPP1R15A NCOA7 RUNX2 TSPAN18 NTM FNDC5 GUCY1A2 TMT1A RPS8 RARG UQCRH PDZRN4 MMP2 ITGA8 NIN FBLN5 SLITRK6 S100A4 APCDD1 MAP3K5 BMP7 MSX1 CFH SIRPA PRSS23 B4GALT2 YWHAB RCN1 IGFBP3 CTSL OGN FRZB NOTCH3 EGR3 C1orf21 AOX1 ADAMTS2 GPNMB
